Paper: PMC12366041
Source: Rummagene, which extracts columns of genes from supplementary tables. Genes are given as human symbols even where the study used another organism, and not in the table's order.

Column: 13075_2025_3630_MOESM1_ESM.xlsx-Supplementary_Table_1-Symbol; 13075_2025_3630_MOESM5_ESM.xlsx-05_heterogeneity_all-Symbol; 13075_2025_3630_MOESM6_ESM.xlsx-06_pleiotropy_all-Symbol
Genes (10): ADA, IGSF6, PLA2G7, FPR3, LY86, HHEX, FN1, PDK4, PPARGC1A, PSMB10
